Paper: PMC6739197
Source: Rummagene, which extracts columns of genes from supplementary tables. Genes are given as human symbols even where the study used another organism, and not in the table's order.

Column: v1.xml-Table_4-ENSG; v1.xml-Table_4-Gene
Genes (24): CNNM2, WDFY2, IMPDH1, SLC39A1, DENND4B, ANPEP, APOE, EIF2S1, SCN5A, TDRD5, ATP6V1D, SERPINA9, ZNF799, PALS1, RNF166, CREB3L4, GATAD2B, UBE2D1, PRELID3B, PCSK7, AKAP7, CRTC2, GARIN2, SEPTIN11
